Paper: PMC11591810
Source: Rummagene, which extracts columns of genes from supplementary tables. Genes are given as human symbols even where the study used another organism, and not in the table's order.

Column: biomolecules-14-01409.nxml-Table_2-Specific_Application_Target
Genes (10): ANPEP FBXO40 FST HTT IGF2 IL2RG PAH PDX1 RSAD2 UCP1
